Paper: PMC11623970
Gene lists read by software from the paper's tables and supplementary files (Rummagene). Names were converted to human gene symbols, whatever the organism studied; row order is not kept.

Column: gdz-2024-0004-0001-541923.nxml-Table_1-Writers
Genes (6): PRDM2, ASH1L, DOT1L, SETD7, KMT5A, PRDM8

Column: gdz-2024-0004-0001-541923.nxml-Table_1-Alias
Genes (5): DOT1L, KMT5A, PRDM2, PRDM8, ASH1L
